Paper: PMC4639776
Source: Rummagene, which extracts columns of genes from supplementary tables. Genes are given as human symbols even where the study used another organism, and not in the table's order.

Column: srep16286.nxml--SetID; srep16286.nxml--Gene
Caption: low-frequency (MAF < 5%) variants observed in at least two cohorts (Supplementary Figure 9, **Table 2**)  Meta-analysis of gene-based (SKAT-O) testsPCDHGA3PCDHGA2PCDHGA1PCDHGB1PCDHGA4
Genes (5): PCDHGA1 PCDHGA2 PCDHGA3 PCDHGA4 PCDHGB1
